Paper: PMC11989059
Gene lists read by software from the paper's tables and supplementary files (Rummagene). Names were converted to human gene symbols, whatever the organism studied; row order is not kept.

Column: ijms-26-03127.nxml-Table_2-Gene
Genes (8): ATR CHEK2 GADD45A MDM2 CHEK1 CDKN1A ATM TP53
